Source: Rummagene, which extracts columns of genes from supplementary tables. Genes are given as human symbols even where the study used another organism, and not in the table's order.

Genes (6): COL4A3 GJB2 MCAT SLC26A4 SOX10 TRIOBP
Column: GGN2-5-2300206.nxml-Table_1-Gene

Genes (8): ACE DNAH2 DNAH9 LRGUK MCAT MTR ODAD2 RSPH6A
Column: GGN2-5-2300206.nxml-Table_2-Gene

Genes (39): ALMS1 BDP1 CACNA1D CDC14A CISD2 CLRN1 COL2A1 COL9A1 DNMT1 ENTREP1 GJB1 GJB6 GRXCR1 HGF JAG1 KCNQ4 LMX1A METTL13 MSRB2 MYO1A NDP OTOA P2RX2 PEX1 PJVK PLS1 POU4F3 RBFOX1 RDX SDHD SIX1 SLC26A4 SMPX STRC TBX1 TECTB TNC TWNK WBP2
Column: GGN2-5-2300206-s001.docx-0-ACTB

Genes (42): ADGRV1 ATP2B2 BSND CATSPER2 CDH23 CLDN14 COCH COL4A3 COL9A2 DCDC2 DIABLO DSPP EPS8 ESRP1 FOXI1 GJB2 GRHL2 GRXCR2 HOMER2 KARS1 KITLG LOXHD1 MARVELD2 MSRB3 MYO1C MYO7A NF2 PAX3 PEX6 PNPT1 PPIP5K2 REST RIPOR2 SEMA3E SIX5 SLC26A5 SNAI2 TCOF1 TMEM132E TPRN USH1C WFS1
Column: GGN2-5-2300206-s001.docx-0-ACTG1

Genes (40): ATP6V1B1 BTD CCDC50 CEACAM16 CLIC5 COL11A1 COL4A4 COL9A3 DIAPH1 EDN3 EPS8L2 ESRRB FGF3 GAB1 GPSM2 GSDME HSD17B4 KCNE1 LARS2 LOXL3 MYH14 MYO1F NLRP3 OTOF PCDH15 PEX7 POLR1C PRPS1 ROR1 SERAC1 SLC12A2 SLC4A11 SOX10 SYNE4 TECTA TIMM8A TMIE TRIOBP USH1G WHRN
Column: GGN2-5-2300206-s001.docx-0-ADCY1

Genes (39): BCAP31 CD151 CHD7 COL11A2 COL4A5 CRYL1 DIAPH3 EDNRB ERAL1 EYA1 FGFR1 GATA3 GJB3 GRAP GSDME HARS1 IFNLR1 KCNJ10 LHFPL5 LRTOMT MCM2 MITF MYH9 MYO3A OPA1 OTOG PDE1C PHYH POLR1D RPGR SERPINB6 SLC17A8 SLITRK6 SOX2 TBC1D24 TJP2 TMPRSS3 TRRAP USH2A
Column: GGN2-5-2300206-s001.docx-0-ADGRV1

Genes (37): ADGRV1 BCS1L CABP2 CD164 CIB2 CLPP COL4A6 CRYM DMXL2 ELMOD3 ESPN EYA4 FGFR2 GIPC3 GJB4 GRHL2 HARS2 ILDR1 KCNQ1 LHX3 MET MPZL2 MYO15A MYO6 NARS2 OSBPL2 OTOGL PDZD7 PJVK POU3F4 PTPRQ S1PR2 SLC22A4 TMC1 TMPRSS5 TSPEAR WHRN
Column: GGN2-5-2300206-s001.docx-0-AIFM1

Genes (29): BRCA2 CATSPER4 CREM DAZL DNAH11 DNMT3B EDDM3B ESR2 FKBP6 GTF2A1L HSFY1 JUND LRGUK MEST MTHFR NANOS3 NRG1 PICK1 POLG PRDM9 PUM2 SHBG SP1 STRA8 TEKT1 TNFRSF1B TSSK4 USP26 XPC
Column: GGN2-5-2300206-s001.docx-1-ACSBG2

Genes (26): APOB AURKC CACNA1C CSNK2A2 DDX3Y DNAH5 DNMT3L EGF ERCC2 FAS FKBPL GOPC H1-7 HLA-DRB1 MLH1 MTR NECTIN2 NLRP14 NRIP1 PIGA PRKAR1A SLC6A8 SPAG16 TEKT2 TSSK6 USP9Y
Column: GGN2-5-2300206-s001.docx-1-ADAMTS20

Genes (27): AR CATSPER1 CDY1 CYP19A1 DDX25 DNAI1 DPY19L2 ERCC1 FASLG GAMT H2BW1 HNRNPC IL1A KITLG MLH3 MTRR NPHP1 OAZ3 PIP PLA2G6 PRM1 RBMX SLC9C1 SYCP1 TWF1 UTP14C XRCC1
Column: GGN2-5-2300206-s001.docx-1-ADCY10

Genes (31): AGFG1 ART3 ATXN1 BOLL CATSPER2 CFTR CYP1A1 DDX3Y DNAH9 ERCC2 FASLG GAPDHS GSTP1 HFE IL1B KLHL10 MBOAT1 MTR NLRP14 NME8 NR5A1 PKD1L1 PPM1G PRM2 RBMY1A1 SOHLH1 SPATA6 SYCP3 TGIF2LX UTY YBX2
Column: GGN2-5-2300206-s001.docx-1-AKAP3

Genes (28): ATM BPY2 CATSPER3 COX10 DAZ1 DDX4 EDDM3A ESR1 FHL5 GNA12 GSTT1 JUN LAP3 MEI1 MSH4 NANOS2 PDYN PRDM16 PRY RBMY1F SDHA SOX8 SPATA16 TAF7L TNFRSF1A TSSK2 UBE2B ZNF230
Column: GGN2-5-2300206-s001.docx-1-AKAP4

Genes (10): ACE COL4A3 DNAH2 DNAH9 LRGUK ODAD2 RSPH6A SLC26A4 SOX10 TRIOBP
Column: GGN2-5-2300206-s001.docx-2-Gene

Paper: PMC11170077
